Paper: PMC4556430
Source: Rummagene, which extracts columns of genes from supplementary tables. Genes are given as human symbols even where the study used another organism, and not in the table's order.

Column: v1.xml-Table_1-Gene
Genes (11): RNASEH2B, PSMB8, RNASEH2C, RNASEH2A, SAMHD1, ACP5, ISG15, IFIH1, STING1, ADAR, TREX1
